Gene lists read by software from the paper's tables and supplementary files (Rummagene). Names were converted to human gene symbols, whatever the organism studied; row order is not kept.

Genes (12): GAPDH, GUSB, HMBS, HPRT1, PGK1, RPL13, RPL19, RPS7, SDHA, TFRC, VIM, YWHAZ
Column: pone.0099678.pdf-0-Unnamed_0

Genes (6): HMBS, HPRT1, PGK1, SDHA, VIM, YWHAZ
Column: pone.0099678.pdf-3-Unnamed_0

Paper: PMC4057121
